Paper: PMC9881134
Source: Rummagene, which extracts columns of genes from supplementary tables. Genes are given as human symbols even where the study used another organism, and not in the table's order.

Column: gkac1225_supplemental_file.docx-1-Target
Caption: 2100 System. GraphPad Prism was used for graphics/statistics. All primers used are listed in **Supplementary Table S1**  Click here for additional data file
Genes (9): CA9, SRSF1, SRSF2, SRSF3, SRSF4, SRSF5, SRSF6, SRSF7, VEGFA
